Gene lists read by software from the paper's tables and supplementary files (Rummagene). Names were converted to human gene symbols, whatever the organism studied; row order is not kept.

Genes (20): CCL17, CCL2, CCL3, CCL4, CCL7, CNTF, CTF1, CXCL1, CXCL10, CXCL12, CXCL16, IL18, IL1A, IL1B, IL6, MIF, SCG2, SPP1, SPRED2, TNF
Column: 1742-2094-8-83-S1.XLS-Sheet1-Gene_symbol_PCR_product_size_and_primer_sequences_used_in_multiplex_RT-PCR_assays
Caption: Inc., Brea, CA genetic analysis system was used to measure the expression levels of 2**1**  Additional file 1Gene symbol, PCR product size, and primer sequences used in multiplex RT-PCR assays  Click here for file

Genes (21): CCL17, CCL2, CCL3, CCL4, CCL7, CNTF, CTF1, CXCL1, CXCL10, CXCL12, CXCL16, GAPDH, IL18, IL1A, IL1B, IL6, MIF, SCG2, SPP1, SPRED2, TNF
Column: 1742-2094-8-83-S2.XLS-Sheet1-Unnamed_1
Caption: linear detection limit of the GeXP system detector (130,000 RFU in raw data or 1**2**)  Additional file 2Concentrations of reverse primers within the RT-PCR multiplex  Click here for file

Paper: PMC3199787
